Paper: PMC8226020
Source: Rummagene, which extracts columns of genes from supplementary tables. Genes are given as human symbols even where the study used another organism, and not in the table's order.

Column: fcell-09-693262.nxml--Proteins
Caption: addition, several studies have shown that S100A11 can form a complex with specific proteins (**Table 2**)  Proteins that can interact with S100A11ANXA1ANXA2ANXA6HDAC6PEX14P53RAD51RAD54BRAGE
Genes (8): ANXA1, ANXA2, ANXA6, HDAC6, PEX14, RAD51, RAD54B, TP53
